Source: Rummagene, which extracts columns of genes from supplementary tables. Genes are given as human symbols even where the study used another organism, and not in the table's order.

Genes (356): AANAT, ACACB, ACO2, ACOT7, ACTR2, ADGRA2, ADRA2C, AICDA, AK2, AKT3, ALDH3B1, ALDH7A1, ALOX12, AMFR, AP3M1, APEX1, APOBEC3F, APOF, APOL1, APRT, AQP7, ARF1, ARHGDIA, ARL8B, ARPC5, ARPP19, ARR3, ASAH2B, ASH2L, ASPH, ASRGL1, ATG9A, BACE2, BMP3, BMPR1A, BNIP3, BPNT1, C5AR1, CACNG8, CAMK1D, CANT1, CANX, CASP6, CASP8, CAV2, CBX3, CCL25, CCL7, CCR7, CD274, CD3G, CD74, CD82, CDC34, CDH20, CDIPT, CDK13, CDK15, CDK20, CDK6, CDS1, CGA, CHST15, CHST3, CISH, CITED2, CKS1B, CLCN3, CLK1, CMKLR2, CNOT6, CNOT7, COL6A1, COPA, COPS2, CPT1A, CSK, CSTB, CTSV, CXCL2, CYP1A2, CYP2B6, CYP2F1, CYP7A1, DAPK1, DBN1, DEFB118, DFFA, DHX15, DLG1, DLG5, DNAJC14, DNAJC27, DNAJC30, DSTYK, DUSP16, DUSP22, DUSP5, E2F2, EDA, EFNA2, EIF2AK3, EIF2B1, EIF4EBP2, ENTPD4, EPO, EREG, ETFA, EXOSC10, EYA1, F2R, FAAP24, FADD, FADS6, FFAR2, FIS1, FOXC1, FTL, FUS, GABRA3, GABRA5, GABRB2, GABRP, GALM, GCAT, GCG, GDF5, GDPD1, GFRA4, GGT6, GLRX, GNAI1, GNE, GOSR1, GPR155, GPR171, GPR174, GPR19, GPR3, GPRIN1, GPX3, GRB2, GRIA4, GRIK5, GRK2, GRK4, GRK7, GSK3A, GTF2A1, GTF2H5, GUCA1A, HADH, HAND2, HAP1, HBEGF, HLA-DPA1, HLA-E, HLTF, HNF4A, HOXA10, HR, HS3ST3B1, HSD17B13, HSPB6, IDI2, IFIT3, IFNW1, IL10, IL12B, IL13, IL4, IL5RA, ITGB1, ITSN2, IVL, JAM3, KCNJ15, KCNJ3, KCNMB1, KITLG, KLF5, KLF9, KLK9, KREMEN1, KRT15, KRT72, KRT75, LAMP1, LAMP2, LDLR, LEF1, LEP, LEPR, LHX5, LILRB3, LILRB4, LIN28A, MAFK, MAP1LC3B2, MAP2K3, MAP3K13, MAP3K21, MAP4K4, MAPK1, MAPK3, MAPKAPK2, MARK2, MBL2, MBTPS1, MCL1, MDK, MED21, MED6, METAP2, MGST2, MKNK1, MPPED2, MT2A, MYL12A, MYL12B, NAPA, NAPB, NDEL1, NDUFA10, NECTIN1, NECTIN2, NKX3-1, NOTUM, NPFFR1, NRXN1, NTSR1, NUP62, ONECUT1, ORM1, ORM2, P2RX5, P4HB, PAPOLA, PCGF1, PDE6G, PDGFRA, PDSS1, PFKM, PFN1, PGAM1, PHF1, PHGDH, PIP5K1A, PIWIL2, PLCE1, PLK3, PLS1, PNOC, PNPLA5, PNPO, POLE3, POLE4, POLR1C, POLR2H, POU2F1, PPCS, PPIH, PRKAG2, PRKN, PRMT8, PROK1, PTAFR, PTCH2, PTGDR2, PTK6, PTPN1, PYGO2, QRFPR, QRSL1, RAB11A, RAB11FIP2, RAB3B, RAC1, RAD23B, RAD51, RAP1A, RASA1, RBP7, RDH12, RDH13, RFC3, RGS10, RGS11, RGS12, RGS9BP, RHOA, RNASE2, RNASE3, RPL31, RPL37, RSAD2, SCN2B, SDHD, SEMA6D, SERPINE1, SERPINF1, SGTA, SLC12A5, SLC12A8, SLC1A2, SLC29A4, SLC39A14, SLC8A2, SMAD9, SMARCD1, SMARCD2, SMO, SNTB1, SORBS1, SOX13, SRGAP2, SSR3, STAT4, SULT1C4, SYT6, TAF13, TDG, TFAP2B, TFRC, TIMM8B, TIMP2, TNFRSF17, TNFSF12-TNFSF13, TNFSF13, TNFSF13B, TNFSF18, TPM3, TRAP1, TRDN, TRIM29, TRPC5, TRRAP, TYRO3, UBE2C, UBE2G1, UCK2, UCKL1, UGT3A1, USP12, USP25, VDAC1, VHL, VIM, VPS37B, WARS1, XRCC4, YWHAH, ZBP1, ZFHX3, ZNF346, ZWILCH
Column: mmc2.xls-Supplementary_Table_1-Unnamed_5
Caption: Supplementary material

Paper: PMC8809668
